Paper: PMC12540965
Source: Rummagene, which extracts columns of genes from supplementary tables. Genes are given as human symbols even where the study used another organism, and not in the table's order.

Column: 43556_2025_Article_327.nxml-Table_2-Biomarker_Type
Genes (8): WNT6, WNT8B, WNT11, WNT5A, APC2, WNT3A, TCF7, LEF1
